Paper: PMC13723605
Gene lists read by software from the paper's tables and supplementary files (Rummagene). Names were converted to human gene symbols, whatever the organism studied; row order is not kept.

Column: 11418_2026_2084_MOESM1_ESM.docx-1-Target
Genes (5): MCIDAS CCNO B2M FOXJ1 HES1
